Paper: PMC4940209
Source: Rummagene, which extracts columns of genes from supplementary tables. Genes are given as human symbols even where the study used another organism, and not in the table's order.

Column: main.nxml--Formulation_number
Caption: a concentration of 2 × 107 log10 TCID50/mL. Formulations were prepared as indicated in **Table 1**  LAIV liquid formulations evaluatedF1F2F3F4F5F6F7F8F9F10F11F12F13F14F15F16F17F18F19F20
Genes (11): ATP5PF, F10, F11, F12, F2, F3, F5, F7, F8, F9, MAMLD1
